Gene lists read by software from the paper's tables and supplementary files (Rummagene). Names were converted to human gene symbols, whatever the organism studied; row order is not kept.

Genes (2270): AACS, AAK1, AASDH, AASS, ABCA1, ABCA10, ABCA5, ABHD18, ABI1, ABI2, ABL2, ABLIM1, ABLIM2, ABR, ACACA, ACADM, ACBD5, ACBD6, ACBD7, ACOT11, ACSL3, ACSS1, ACTR1A, ACTR3, ACYP2, ADAM10, ADAM17, ADAM19, ADAM20, ADAM22, ADAM23, ADAM9, ADAT1, ADCY2, ADD1, ADD2, ADD3, ADGRB3, ADGRL2, ADGRL3, ADK, ADNP, ADNP2, ADORA1, ADSS2, AEBP2, AFF3, AFF4, AGAP1, AGBL4, AGBL5, AGFG1, AGO3, AGO4, AGTPBP1, AHCYL1, AHCYL2, AHI1, AHNAK2, AJAP1, AK3, AK5, AKAP10, AKAP11, AKAP6, AKAP8L, AKAP9, AKIRIN1, AKT3, ALCAM, ALDH2, ALDH4A1, ALG13, ALOX12, ALS2, AMD1, AMN1, AMY2B, AMZ1, AMZ2, ANAPC16, ANAPC4, ANAPC5, ANGEL1, ANK2, ANK3, ANKDD1A, ANKFY1, ANKH, ANKIB1, ANKMY2, ANKRD10, ANKRD11, ANKRD12, ANKRD13C, ANKRD17, ANKRD26, ANKRD28, ANKRD30BL, ANKRD36, ANKRD36B, ANKRD36C, ANKRD9, ANKS1B, ANO5, AOPEP, AP1G1, AP1M1, AP4S1, APBA1, APBA2, APBB2, APC, APCDD1, APOL6, APOOL, APP, APPL2, ARAP1, ARAP2, ARB2A, ARFGEF2, ARFGEF3, ARHGAP20, ARHGAP21, ARHGAP26, ARHGAP32, ARHGAP35, ARHGAP39, ARHGAP44, ARHGAP5, ARHGEF11, ARHGEF12, ARHGEF4, ARHGEF7, ARID1A, ARID1B, ARID2, ARID4B, ARIH1, ARIH2, ARK2N, ARL10, ARL14EP, ARL15, ARL17B, ARL5A, ARL8A, ARMC2, ARMC9, ARMH4, ARNT, ARNT2, ARPC2, ARPP21, ARSD, ASAH1, ASB3, ASCC1, ASH2L, ASIC2, ASXL1, ATAD1, ATF2, ATF7IP2, ATG12, ATG14, ATG4C, ATG7, ATL1, ATL2, ATP1B3, ATP2A2, ATP2B1, ATP2C1, ATP6V0A1, ATP6V1A, ATP6V1C1, ATP6V1H, ATP8A1, ATP8A2, ATP9A, ATP9B, ATPAF1, ATPSCKMT, ATRNL1, ATRX, ATXN1, ATXN10, ATXN2, AUTS2, AVL9, AZI2, B3GAT1, BAALC, BASP1, BAZ2A, BAZ2B, BBIP1, BBS2, BCAS1, BCAS3, BCAS4, BCKDHB, BCL2, BCL2L1, BCL2L2-PABPN1, BDH1, BDP1, BEAN1, BICD1, BICRAL, BIN3, BIRC2, BIRC6, BLOC1S2, BLTP1, BMAL2, BMERB1, BMPR2, BOD1, BPTF, BRAF, BRD10, BRINP2, BRINP3, BRSK1, BRWD1, BSN, BTAF1, BTBD10, BTBD2, BTBD3, BTBD8, BTBD9, BTRC, C10orf90, C11orf58, C12orf76, C15orf61, C17orf75, C19orf12, C22orf23, C2CD5, C2orf80, C3orf38, C3orf49, C4orf50, C6orf62, CABP1, CACNA1A, CACNA1B, CACNA1C, CACNA1D, CACNA2D1, CACNA2D3, CACNB2, CACNB4, CACNG3, CACNG8, CADM1, CADM2, CADPS, CADPS2, CALR, CAMK1D, CAMK2A, CAMK2D, CAMK2G, CAMLG, CAMSAP1, CAMSAP2, CAMTA1, CAND1, CANX, CAPS2, CARMIL1, CARNMT1, CBLN2, CBR4, CBX7, CC2D1B, CC2D2A, CCAR1, CCDC120, CCDC125, CCDC192, CCDC28A, CCDC50, CCDC57, CCDC85A, CCDC88A, CCDC92, CCDC93, CCKBR, CCNH, CCNI, CCNQ, CCNT2, CCNY, CCPG1, CCSER1, CCSER2, CCT8, CD164, CD22, CD46, CDC14B, CDC27, CDC40, CDC42, CDC42BPA, CDC42BPB, CDC73, CDH10, CDH11, CDH12, CDH18, CDH2, CDH20, CDH9, CDK10, CDK13, CDK17, CDK18, CDK19, CDK8, CDKL2, CDKL5, CDR2, CELF1, CELF2, CENATAC, CENPC, CEP126, CEP164, CEP170, CEP295, CEP43, CEP70, CEP78, CEP97, CERCAM, CERS4, CERS5, CERS6, CES4A, CFAP36, CFLAR, CHD2, CHD6, CHD9, CHFR, CHIC1, CHKA, CHL1, CHM, CHN1, CHORDC1, CHRM3, CHST6, CHSY3, CHTOP, CIT, CLASP1, CLASP2, CLDN12, CLEC16A, CLHC1, CLIP1, CLIP4, CLK1, CLMN, CLNS1A, CLOCK, CLPX, CLSTN2, CLSTN3, CLU, CMIP, CNKSR2, CNN3, CNOT2, CNOT4, CNOT9, CNR1, CNRIP1, CNTN1, CNTN3, CNTN5, CNTNAP2, CNTNAP5, COG6, COL24A1, COL26A1, COL4A4, COMMD1, COP1, COPA, COPS2, COPZ1, COQ4, CORO1C, COX18, COX4I1, COX6C, COX7B, COXFA4, CPE, CPEB3, CPEB4, CPLANE1, CPNE1, CPNE5, CPSF6, CPT1A, CRACDL, CREB5, CREG2, CRLF3, CROCC, CRTC3, CRYL1, CSAD, CSDE1, CSF2RA, CSGALNACT1, CSMD1, CSMD3, CSNK1A1, CSPG5, CSPP1, CSRNP2, CSRNP3, CSRP1, CSTF3, CTBP1, CTDSPL, CTDSPL2, CTNNA1, CTNNA2, CTNNA3, CTNNAL1, CTNNB1, CTNND2, CTSA, CTTNBP2, CUL3, CUL5, CUL9, CWF19L1, CYB5B, CYFIP2, CYP20A1, CYP4X1, CYRIA, CYRIB, DAP3, DAPK1, DCAF1, DCAF16, DCAF6, DCAKD, DCC, DCDC2B, DCLK1, DCLK2, DCLRE1C, DCUN1D1, DCUN1D4, DCUN1D5, DDHD2, DDX1, DDX17, DDX5, DDX52, DDX6, DEF8, DENND1A, DENND3, DENND4A, DENND5A, DENND5B, DENR, DFFA, DGKB, DGKG, DGKI, DHDDS, DHX9, DIAPH2, DIDO1, DIP2B, DIP2C, DIPK1A, DIS3, DIXDC1, DKK2, DLC1, DLG1, DLG2, DLGAP1, DLGAP2, DMD, DMTF1, DMXL1, DMXL2, DNAAF9, DNAJB14, DNAJC24, DNAJC5, DNAJC6, DNHD1, DNM1, DNM1L, DNM2, DOCK10, DOCK3, DOCK4, DOCK7, DOCK9, DOP1A, DPH1, DPP10, DPP6, DPY19L2, DPY19L4, DPYD, DPYSL2, DSCAM, DSCAML1, DST, DTNA, DTWD1, DUSP11, DUSP16, DUSP19, DUX4, DYNC1I1, DYNC1I2, DYNC2H1, DYNC2I1, DYNC2LI1, DYRK1A, ECHDC1, ECT2L, EDEM3, EDIL3, EEIG1, EFHD1, EFNA5, EFR3A, EFR3B, EHBP1, EHMT1, EIF2AK2, EIF3E, EIF3K, EIF4B, EIF4E, EIF4G3, ELAPOR1, ELF2, ELL2, ELMO1, ELMOD1, ELOVL5, ELP2, EMC1, EML6, EMP2, ENDOV, ENOSF1, ENOX1, ENPP4, ENSA, EP300, EP400, EPB41, EPB41L2, EPB41L3, EPB41L5, EPC1, EPC2, EPHA4, EPHA6, EPN2, EPS15, EPS8, ERBB4, ERBIN, ERC1, ERC2, ERCC3, ERCC6L2, ESYT2, ETFDH, ETNPPL, EVA1A, EVI5, EWSR1, EXD3, EXOC5, EXOC6B, EXOSC10, EXT1, FAABTP, FADS2, FAF1, FAIM2, FAM120B, FAM135A, FAM13B, FAM13C, FAM167A, FAM168A, FAM168B, FAM169A, FAM171A1, FAM193A, FAM219A, FAM221A, FAM241B, FAM3C, FAN1, FANCL, FAR1, FARP1, FASTKD1, FAT3, FBH1, FBXL13, FBXL16, FBXL17, FBXL2, FBXL20, FBXL4, FBXL5, FBXO11, FBXO2, FBXO21, FBXO33, FBXO34, FBXW11, FBXW7, FCHSD2, FDFT1, FDPS, FEZ1, FGF12, FGF13, FGF14, FGFR1OP2, FGFR2, FITM2, FKBP3, FKBP5, FLNB, FLRT2, FLYWCH1, FMN1, FMN2, FMNL2, FNBP1, FNDC3A, FNTA, FOCAD, FOLH1, FOXO1, FOXO3, FOXRED2, FRMD4A, FRMD4B, FRMD5, FRMPD4, FRRS1L, FRYL, FSTL4, FTCDNL1, FTO, FUBP3, FUT8, FUT9, FXR1, FXYD7, FZD3, G2E3, GAB1, GABPB1, GABPB2, GABRA1, GABRA2, GABRB1, GABRB2, GABRB3, GABRD, GABRG1, GABRG2, GABRP, GALNT11, GALNT17, GALNT18, GALNT8, GANAB, GAPVD1, GARIN1A, GARNL3, GAS7, GATAD2B, GATD1, GCC2, GCFC2, GDAP1, GDAP2, GFM2, GFOD1, GFOD2, GGA2, GGNBP2, GIGYF2, GIPC2, GK5, GLB1, GLCCI1, GLG1, GLMN, GLRB, GLRX2, GLS, GMCL1, GMPS, GNA13, GNAO1, GNAQ, GNB1, GNB5, GNL3L, GNPTAB, GOLGA4, GOLM2, GOLPH3, GOLT1B, GPALPP1, GPATCH4, GPATCH8, GPBP1, GPC5, GPCPD1, GPHN, GPI, GPLD1, GPM6A, GPM6B, GPR135, GPR137B, GPR155, GPRC5B, GPT2, GRAMD2B, GRAMD4, GRIA1, GRIA2, GRIA3, GRIA4, GRID1, GRID2, GRIK2, GRIN2A, GRIN2B, GRIP1, GRK3, GRK4, GRM1, GRM3, GRM5, GRM7, GRSF1, GSDME, GSG1L2, GSPT1, GSTA4, GSTO2, GTF2H1, GTF2I, GTF3C4, GUCY1A2, GVQW3, H2AZ2, HABP4, HACE1, HACL1, HAGH, HARS1, HBS1L, HCN1, HDAC3, HDIP1, HEATR3, HECTD4, HECW1, HECW2, HERC1, HERC2, HERC4, HERPUD1, HFM1, HGSNAT, HIBCH, HIF3A, HIVEP2, HLA-A, HLA-DOA, HLA-DPB1, HLA-DQA1, HLA-DRB1, HLA-DRB5, HLTF, HMBOX1, HMG20A, HMGCR, HNRNPC, HNRNPLL, HOMER1, HOMER2, HOOK3, HP1BP3, HPN, HPRT1, HRH2, HS3ST4, HS6ST3, HSBP1L1, HSF2, HSP90AA1, HSPA12A, HSPA4, HSPA4L, HSPD1, HTR1E, HTR2C, HTR5A, HTT, HUWE1, HYCC1, HYCC2, IBTK, ICA1L, IDH3A, IFIT5, IFNAR1, IFT22, IFT81, IGF1R, IGSF11, IL17RA, IL17RD, IL1RAPL1, IL3RA, ILDR2, ILKAP, IMMP2L, INPP1, INPP4A, INTS10, INTS2, INTS6, INTS8, INVS, IPO5, IQCB1, IQCJ-SCHIP1, IQCK, IQGAP1, IQSEC3, IRAK1BP1, IST1, ITCH, ITFG1, ITGB1BP1, ITM2B, ITPA, ITPKB, JAK1, JAKMIP2, JAM3, JAZF1, JCAD, JMJD1C, JMY, KALRN, KANK2, KANSL1, KANSL1L, KANSL3, KANTR, KAT2B, KAT6B, KAT7, KATNBL1, KATNIP, KAZN, KCNAB1, KCNB1, KCNB2, KCNC2, KCND2, KCND3, KCNH1, KCNH7, KCNIP4, KCNJ3, KCNJ6, KCNK1, KCNMA1, KCNMB4, KCNQ2, KCNQ3, KCNQ5, KCTD1, KCTD16, KCTD20, KCTD3, KCTD8, KDM5A, KDM5B, KDM6A, KHDC1, KHDRBS1, KHDRBS2, KHDRBS3, KIAA0319, KIAA0513, KIAA0586, KIAA0753, KIAA1549L, KIAA1755, KIAA1958, KICS2, KIDINS220, KIF13A, KIF1A, KIF1B, KIF1C, KIF21A, KIF3A, KIFAP3, KIRREL3, KLC1, KLC2, KLHDC1, KLHDC2, KLHL23, KLHL24, KLHL3, KLHL32, KLHL42, KLHL5, KLHL7, KMT2C, KMT2E, KMT5B, KPNA1, KRABD2, KSR2, KYAT3, L2HGDH, LARGE1, LARP1, LARP1B, LARS1, LATS1, LCA5, LCLAT1, LCOR, LDB2, LDOC1, LHFPL6, LHX2, LIMCH1, LIMD1, LINC02210-CRHR1, LINGO2, LMF1, LNP1, LNPK, LONP2, LONRF2, LPCAT1, LPGAT1, LPP, LRCH3, LRFN5, LRP1B, LRP2BP, LRP4, LRP8, LRPAP1, LRPPRC, LRRC28, LRRC40, LRRC4C, LRRC7, LRRC8B, LRRFIP1, LRRFIP2, LRRK1, LRRTM4, LSAMP, LSM11, LSM14A, LUC7L, LUC7L3, LUZP2, LYPLAL1, LYST, MACF1, MACO1, MACROD2, MADD, MAG, MAGI1, MAGI2, MALSU1, MALT1, MAML1, MAML2, MAN1B1, MAN2A1, MAP1B, MAP2, MAP2K2, MAP2K4, MAP2K5, MAP3K2, MAP3K5, MAP4K3, MAP4K4, MAP4K5, MAP7, MAP9, MAPK1, MAPK10, MAPK13, MAPK14, MAPK1IP1L, MAPK4, MAPK8, MAPKAPK5, MAPRE2, MAPT, MARCHF1, MARCHF6, MARCHF7, MARK1, MARK3, MAST4, MAVS, MBD2, MBD3, MBD5, MBNL1, MBNL2, MBTD1, MCCC1, MCPH1, MCTP1, MDGA2, MDM2, MDM4, MEAF6, MED12L, MED13, MED13L, MED21, MED24, MEF2A, MEF2C, MEIS3, METAP2, METTL15, METTL4, METTL6, METTL8, MFF, MFN1, MFSD11, MFSD8, MGAT5B, MGST1, MGST2, MIA2, MIB1, MICAL3, MICU1, MICU2, MICU3, MINDY1, MIS12, MKLN1, MKNK1, MKRN1, MLC1, MLH1, MLH3, MLIP, MLLT10, MLLT3, MMP16, MNAT1, MOG, MON2, MORF4L1, MPDZ, MPHOSPH6, MPHOSPH8, MPHOSPH9, MPPE1, MRAP2, MRE11, MRPL17, MRPS30, MRPS5, MRTFA, MRTFB, MSANTD2, MSANTD3-TMEFF1, MSH2, MSI2, MSL2, MSRA, MSS51, MTCH2, MTCL2, MTMR10, MTMR12, MTMR14, MTMR7, MTOR, MTPAP, MTURN, MTUS1, MTUS2, MTX2, MUC20, MVB12B, MXI1, MYCBP2, MYEF2, MYH10, MYO15B, MYO3A, MYO5A, MYO6, MYO9A, MYOT, MYRIP, MYSM1, MYT1L, MZF1, N4BP2L1, N4BP2L2, NAA16, NAA25, NAA50, NAAA, NAALAD2, NADK2, NAE1, NALCN, NALF1, NAP1L1, NAP1L4, NAPEPLD, NASP, NAV1, NAV2, NAV3, NAXD, NBAS, NBEA, NCAM1, NCAM2, NCBP1, NCKAP1, NCKIPSD, NCOA1, NCOA6, NCOR1, NCR3LG1, NDFIP1, NDUFAF5, NDUFB1, NDUFV2, NDUFV3, NEBL, NECAB1, NEDD4L, NEGR1, NEIL1, NEK1, NELFA, NELL1, NELL2, NEMF, NEO1, NETO1, NF1, NFASC, NFAT5, NFIA, NFIC, NFX1, NHERF1, NIN, NIPAL2, NIPBL, NKAIN2, NKTR, NLGN1, NLGN4X, NLGN4Y, NLK, NLRP11, NME5, NMNAT2, NOL10, NOM1, NOP58, NOPCHAP1, NOSIP, NOVA1, NPAS2, NPAS3, NPIPB4, NPL, NPM2, NPTN, NPTX1, NQO2, NR2C1, NR3C1, NR3C2, NRCAM, NRF1, NRG1, NRG3, NRSN1, NRXN1, NRXN3, NSD1, NSD2, NSD3, NSMAF, NSRP1, NT5C2, NT5M, NTPCR, NTRK2, NTRK3, NUCB2, NUCKS1, NUFIP2, NUMB, NUP133, NUP155, NUP210, NUP42, NUP43, NUP58, NUP98, NUPR2, NUS1, OCIAD1, ODF2L, OGA, OGT, OLFM3, OPA1, OPCML, OPHN1, OPRM1, ORAI2, ORC2, ORC3, OSBP2, OSBPL11, OSBPL1A, OSBPL6, OSBPL8, OSBPL9, OSGEP, OSTF1, OTUD4, OTUD7A, OXNAD1, OXR1, PADI2, PAFAH1B1, PAFAH1B2, PAICS, PAIP2, PAK1, PAK2, PALM2AKAP2, PAM, PAN3, PANK3, PAPOLA, PAQR3, PARP8, PAXBP1, PBX1, PCDH11Y, PCDH7, PCDH9, PCDHB9, PCLO, PCM1, PCMT1, PCMTD1, PCNP, PCNT, PCNX1, PCNX2, PDCD5, PDCD6IP, PDE12, PDE1A, PDE4B, PDE4D, PDE8A, PDGFA, PDP2, PDS5A, PDS5B, PDXDC1, PDXK, PDZD2, PDZD7, PDZRN3, PEX1, PEX26, PEX3, PEX5L, PFKFB3, PFKP, PGAP1, PGBD5, PGM5, PHACTR1, PHACTR3, PHC3, PHF14, PHF7, PHIP, PHLDB1, PHLPP1, PHTF1, PHTF2, PHYHD1, PHYHIPL, PHYKPL, PI4KA, PIAS1, PIAS2, PICALM, PIGG, PIK3C2A, PIK3CA, PIK3CB, PIKFYVE, PIP4K2A, PIP5K1A, PITPNC1, PKD1, PKD2, PKN2, PKNOX1, PKP4, PLA2G4C, PLAC9, PLCB1, PLCL1, PLD3, PLEKHA1, PLEKHA5, PLEKHA6, PLEKHG3, PLEKHH1, PLEKHM3, PLLP, PLPP1, PLPPR4, PLXDC2, PLXNA4, PM20D2, PMM2, PNISR, POGZ, POLE2, POLK, POLR1A, POLR2F, POM121C, POPDC1, POU2F1, POU6F1, PPA2, PPARGC1A, PPFIA2, PPFIBP1, PPHLN1, PPIA, PPIG, PPIL3, PPM1A, PPM1E, PPM1K, PPM1L, PPME1, PPP1R12A, PPP1R16B, PPP1R21, PPP1R9A, PPP2R2A, PPP2R2B, PPP2R2C, PPP2R3A, PPP2R5C, PPP3CA, PPP3CB, PPP3CC, PPP4R1, PPP4R2, PPP4R3A, PPP4R3B, PPP6R2, PPP6R3, PPWD1, PRADC1, PRAG1, PRDM2, PREP, PREPL, PREX1, PRH1, PRICKLE1, PRICKLE2, PRKAA2, PRKACB, PRKAG2, PRKAR2B, PRKCA, PRKCB, PRKCE, PRKCI, PRKCSH, PRKRA, PRPF3, PRPF39, PRPF40A, PRR14L, PRRC2C, PRXL2A, PSAP, PSD2, PSEN1, PSIP1, PSMC6, PSMD1, PSMD11, PSMD12, PSME4, PSMG4, PSPC1, PSPH, PTBP2, PTCD3, PTCH1, PTCHD1, PTDSS2, PTEN, PTGFRN, PTK2, PTPDC1, PTPN12, PTPN18, PTPN4, PTPRA, PTPRD, PTPRG, PTPRJ, PTPRK, PTPRN2, PTPRT, PUM2, PUM3, PURB, PURG, PUS10, PXK, QDPR, QKI, QSER1, QTMAN, QTRT1, R3HDM1, R3HDM2, RAB10, RAB11FIP4, RAB12, RAB18, RAB1A, RAB27B, RAB3B, RAB3GAP1, RAB3GAP2, RAB40B, RAB5A, RAB6A, RAB6B, RABEP1, RABGAP1, RABGAP1L, RAD1, RAD51C, RAF1, RALGAPA1, RALYL, RAMP1, RANBP2, RANBP3L, RANBP9, RAP1A, RAP1B, RAP1GDS1, RAPGEF2, RAPGEF4, RAPGEF5, RAPH1, RARS1, RARS2, RASA1, RASA2, RASAL1, RASAL2, RASGRF2, RB1CC1, RBBP4, RBBP9, RBFOX1, RBFOX2, RBFOX3, RBL2, RBM14-RBM4, RBM26, RBM3, RBM39, RBM4, RBM4B, RBM5, RBM6, RBMX2, RC3H1, RC3H2, RCAN2, RCN2, RCOR3, RECK, RELCH, REPS1, RERE, REXO4, RFTN2, RFX3, RFXAP, RGL1, RGPD8, RGS12, RGS4, RGS6, RGS7, RHBDF2, RHEB, RHOA, RHOBTB2, RHOT1, RICTOR, RILPL1, RIMS1, RIMS2, RINT1, RLF, RMDN3, RMND5B, RNF10, RNF114, RNF115, RNF125, RNF130, RNF138, RNF146, RNF149, RNF170, RNF220, RNF34, RNFT2, ROBO2, ROCK2, RORA, RPAIN, RPAP2, RPE, RPH3A, RPL14, RPL30, RPL34, RPL37, RPL37A, RPL38, RPP30, RPRD1A, RPRD2, RPS29, RPS6KA2, RPS6KA3, RPS6KA5, RPS6KC1, RPSA, RSBN1L, RSPH3, RSPRY1, RSRC2, RTL6, RTN1, RTN3, RTN4, RUFY2, RUFY3, RUNDC1, RUNX1T1, RYBP, RYR2, SACM1L, SACS, SAMD12, SAMD8, SANBR, SAR1A, SASH1, SATB2, SBF2, SBNO1, SCAF11, SCAF8, SCAI, SCD5, SCFD1, SCMH1, SCN1A, SCN8A, SCO1, SCPEP1, SCYL2, SDC3, SDCCAG8, SDHC, SEC11C, SEC14L5, SEC24B, SEC31A, SEC61A2, SEC62, SECISBP2L, SEMA4B, SENP6, SEPTIN11, SEPTIN2, SEPTIN7, SERINC3, SERPINF1, SERPINI1, SESN1, SESN3, SETBP1, SETD2, SETD5, SETD6, SETD7, SETX, SF1, SFMBT2, SFSWAP, SFXN5, SGCE, SGCZ, SGIP1, SGK1, SGSM1, SGTB, SH2B1, SH3BGRL2, SH3D19, SH3GL2, SH3GL3, SH3PXD2A, SH3RF3, SHC3, SHISA9, SHOC1, SHOC2, SHTN1, SIDT1, SIK2, SIK3, SIPA1L1, SIRT1, SIRT5, SKI, SKIC8, SKP1, SLAIN1, SLAIN2, SLBP, SLC12A1, SLC12A2, SLC16A4, SLC16A7, SLC1A2, SLC1A3, SLC20A2, SLC22A10, SLC23A2, SLC24A2, SLC25A12, SLC25A16, SLC25A23, SLC25A25, SLC25A27, SLC25A3, SLC25A43, SLC25A53, SLC27A1, SLC30A6, SLC30A9, SLC31A2, SLC35D4, SLC35E3, SLC35F1, SLC35F3, SLC35F5, SLC37A2, SLC38A1, SLC38A11, SLC38A6, SLC39A10, SLC39A11, SLC41A2, SLC44A1, SLC44A5, SLC46A3, SLC4A10, SLC4A4, SLC4A7, SLC4A8, SLC5A11, SLC60A2, SLC6A15, SLC6A7, SLC7A11, SLC7A2, SLC8A1, SLC9A6, SLC9A7, SLCO1A2, SLCO2B1, SLCO3A1, SLF1, SLF2, SLIT2, SLITRK5, SLMAP, SMAP2, SMARCA2, SMARCA5, SMARCAD1, SMG1, SMU1, SMURF1, SMYD3, SNAP25, SNAP91, SNAPC3, SNCA, SNRPN, SNTG1, SNX1, SNX14, SNX2, SOAT1, SOBP, SOD2, SORBS1, SORBS2, SORCS1, SORT1, SOS1, SOX5, SPACA9, SPAG16, SPAG9, SPARCL1, SPATA7, SPATS2, SPATS2L, SPECC1, SPG11, SPIN1, SPIN3, SPIRE1, SPOCK1, SPOCK3, SPOP, SPPL3, SPRED1, SPRED3, SPRYD7, SPTBN1, SRCIN1, SRD5A3, SREBF2, SRFBP1, SRGAP3, SRGN, SRP54, SRP9, SRPK2, SRRM4, SS18, SSBP2, SSH2, SSR1, SSR3, ST18, ST3GAL2, ST3GAL6, ST6GAL2, ST6GALNAC5, ST7L, ST8SIA5, STAM, STAM2, STAMBPL1, STARD7, STEEP1, STK35, STMP1, STOX2, STRBP, STRN, STRN3, STX10, STX2, STX6, STXBP1, STXBP3, STXBP5, STXBP5L, SUDS3, SUFU, SUMF1, SUN1, SUPT3H, SUPV3L1, SUZ12, SV2B, SVOP, SYAP1, SYCP2, SYN2, SYN3, SYNDIG1, SYNE1, SYNJ1, SYNJ2, SYT1, SYT11, SYT14, SYT16, TAB2, TACC1, TAF15, TAF1D, TAF6, TAFA1, TAFA2, TAMM41, TANC1, TANC2, TANGO6, TAOK1, TARBP1, TARS3, TASOR, TASOR2, TASP1, TATDN1, TATDN3, TAX1BP1, TBC1D12, TBC1D15, TBC1D23, TBC1D5, TBCA, TBCK, TBL1XR1, TCERG1, TCF12, TCF4, TCFL5, TCP11L1, TENM2, TENT2, TERF2, TEX10, TF, TFCP2, TFDP2, TFE3, TFRC, THOC1, THOC3, THOC5, THRAP3, THRB, TIAM2, TIMM50, TIMMDC1, TJP1, TLK1, TM7SF3, TM9SF2, TMC6, TMCC1, TMEFF2, TMEM108, TMEM132B, TMEM132D, TMEM144, TMEM14A, TMEM161B, TMEM165, TMEM178B, TMEM192, TMEM232, TMEM245, TMEM41B, TMEM59, TMEM62, TMEM63A, TMEM65, TMEM67, TMEM9B, TMPRSS5, TMT1A, TMTC1, TMTC2, TNIK, TNK2, TNKS, TNPO1, TNR, TNRC18, TNRC6A, TNRC6B, TOB2, TOM1L1, TOM1L2, TOMM20, TOMM70, TOP1, TOP2B, TOP3A, TOP6BL, TOR1AIP2, TPM3, TPP2, TPPP, TPST1, TPST2, TRA2B, TRAF3, TRAF3IP2, TRAPPC13, TRERF1, TRHDE, TRIM13, TRIM23, TRIM33, TRIM36, TRIM44, TRIM56, TRIM69, TRIM9, TRIO, TRIP12, TRMT11, TRMT2B, TRMT61B, TRMT9B, TRPC1, TRPM7, TRPS1, TSC1, TSC22D1, TSC22D2, TSGA10, TSLIG1, TSPAN17, TSPAN3, TSPAN5, TTC17, TTC19, TTC28, TTC3, TTC39B, TTC39C, TTC5, TTC7B, TTC8, TTLL7, TUBB4A, TULP4, TUSC3, TUT4, TXNL1, TYRO3, UBA1, UBA6, UBAC2, UBAP1, UBAP1L, UBAP2, UBAP2L, UBE2B, UBE2D2, UBE2D3, UBE2E2, UBE2E3, UBE2H, UBE2K, UBE2R2, UBE3A, UBE3C, UBE4A, UBE4B, UBL3, UBN2, UBOX5, UBQLN1, UBR1, UBR2, UBR3, UBR5, UBXN2B, UBXN4, UCHL1, UGCG, UGGT2, ULK2, UNC5C, UNC5D, UNC79, UNC80, UNK, UNKL, UPF3A, UPP1, UQCRC2, URI1, USF3, USP14, USP15, USP31, USP33, USP34, USP4, USP47, USP48, USP54, USP9Y, UTP23, UTP6, UTY, UVRAG, VASH1, VCAN, VCPKMT, VEZT, VHL, VOPP1, VPS13A, VPS13C, VPS35L, VPS36, VPS39, VPS41, VPS8, VPS9D1, VSNL1, VTI1A, VWA8, WAC, WASF1, WASHC3, WASHC4, WDFY3, WDPCP, WDR12, WDR17, WDR26, WDR33, WDR47, WDR48, WDR7, WDR70, WDSUB1, WIPF2, WIPI1, WNK1, WNK2, WSB1, WWC2, WWOX, XIAP, XKR4, XKR6, XPNPEP3, XPO1, XRN1, YAE1, YAF2, YARS1, YEATS2, YLPM1, YME1L1, YPEL2, YTHDC1, YTHDC2, YWHAG, YWHAQ, YWHAZ, YY1AP1, ZBED5, ZBTB25, ZBTB4, ZBTB41, ZBTB43, ZBTB7A, ZC3H14, ZC3H8, ZCCHC17, ZCCHC24, ZCCHC7, ZDHHC11B, ZDHHC17, ZDHHC20, ZDHHC7, ZDHHC9, ZEB1, ZFAND1, ZFAND3, ZFC3H1, ZFP14, ZFP28, ZFR, ZFYVE16, ZFYVE28, ZFYVE9, ZHX2, ZHX3, ZMYM2, ZMYM4, ZMYND11, ZMYND8, ZNF100, ZNF121, ZNF133, ZNF138, ZNF140, ZNF141, ZNF142, ZNF148, ZNF155, ZNF160, ZNF169, ZNF235, ZNF248, ZNF25, ZNF250, ZNF251, ZNF268, ZNF280D, ZNF283, ZNF292, ZNF320, ZNF337, ZNF345, ZNF346, ZNF347, ZNF382, ZNF385B, ZNF426, ZNF431, ZNF439, ZNF44, ZNF440, ZNF451, ZNF461, ZNF483, ZNF493, ZNF496, ZNF500, ZNF506, ZNF507, ZNF518A, ZNF519, ZNF527, ZNF528, ZNF529, ZNF536, ZNF540, ZNF557, ZNF566, ZNF568, ZNF582, ZNF586, ZNF609, ZNF611, ZNF615, ZNF626, ZNF638, ZNF644, ZNF675, ZNF680, ZNF701, ZNF704, ZNF708, ZNF71, ZNF714, ZNF717, ZNF718, ZNF721, ZNF736, ZNF737, ZNF746, ZNF780B, ZNF782, ZNF814, ZNF83, ZNF84, ZNF846, ZNF875, ZNF91, ZNG1F, ZNRF3, ZSWIM1, ZSWIM6, ZYG11B, ZZZ3
Column: ALZ-21-e70452-s002.xlsx-Table_S4-Unnamed_6

Paper: PMC12238832 (part 2 of 11)
